Gene lists read by software from the paper's tables and supplementary files (Rummagene). Names were converted to human gene symbols, whatever the organism studied; row order is not kept.

Genes (16): LUC7L3, CLTC, SFPQ, U2AF2, ACTB, MED15, EWSR1, EIF4A2, KHSRP, PARP14, ASPSCR1, NONO, MATR3, VCP, PRCC, RBM10
Column: 41467_2022_34460_MOESM4_ESM.xlsx-Clinical_characteristics-TFE_fusion_partner; 41467_2022_34460_MOESM12_ESM.xlsx-fig_5b_5c_5f-TFE3_partner; 41467_2022_34460_MOESM12_ESM.xlsx-fig_5i-TFE_fusion_partner; 41467_2022_34460_MOESM12_ESM.xlsx-Sfig_5a_5b-TFE_fusion_partner
Caption: of 34 years. The 49 patients (57.0%) had stage I/II tumors, and 36 patients (4**1**)  Supplementary Data 1

Genes (8): GPR143, IGF2R, PRUNE2, KCNAB2, GPNMB, PPM1H, PI4K2A, NPC1
Column: 41467_2022_Article_34460.pdf-2-Unnamed_2

Genes (12): PSMA5, PSMC6, PSMB3, PSMC3, PSMC1, PSMA6, PSMA2, PSMB6, PSMB7, PSMA1, PSMB5, PSMC5
Column: 41467_2022_Article_34460.pdf-13-Subtype

Genes (1762): F11, PTPRO, RPS6KA5, GNE, LAMP2, CWC22, IGFBP7, ITFG1, KIF21B, TMEM230, CARNMT1, CLCNKB, SLC2A5, SIRPB1, SLITRK4, ZNF480, BTN2A1, LOC102724197, HLTF, TSR1, EMILIN3, CEACAM5, TRIM63, DST, MMRN1, CHD1L, BAIAP2L1, GIPC2, LRRC8E, GALC, STX7, OTUD7A, WWP2, ARHGEF4, MAU2, PDK4, NAPSA, IGF2BP1, WNT9B, DNASE1L1, GPNMB, SELENOT, HEMK2, PCK2, GYG2, ULK3, VWA2, PRKAG2, SPG21, FSCN1, UGT2B10, ZNF595, THOP1, SUGP2, ALDOA, DNAJB14, DHRS1, DAB2, PPP1R37, PTGIS, WIPI2, RGL3, RBM38, JMJD6, CHDH, BPHL, TEAD1, SLC4A10, EHHADH, ARL8A, SLC25A44, RAB3IL1, AK4, PLEKHM2, TXNL4A, B3GAT3, ZNF701, CNNM2, USP11, GRB7, COL4A4, BMS1, MROH1, RRP9, GGH, NAA25, SUCLG2, UBAC2, PTGFRN, FEZ2, DDX59, LMBR1L, METTL9, TFCP2L1, PYHIN1, NR2F2, PRODH2, CDC42EP5, NOP2, MCM6, SOD3, SLC2A8, SPTBN4, USP30, PDLIM2, SLC5A6, SLC41A3, NDUFS6, GLOD5, TXN2, NUB1, TBL1Y, MATN2, NIP7, SERPINC1, GYS1, DOK1, DDX60L, SIPA1L3, PXMP2, CSTB, IFT122, KRT71, ZNF534, IGF2BP3, CERT1, ACSF2, EXOC6, STK16, GALM, ABCA8, UGT2B11, PLPBP, HNMT, ARMCX2, MOSPD2, ECHS1, INTS6L, RILP, ZNF90, ZNF761, AVL9, SLC4A2, HEATR5A, DVL2, EIF2AK4, DDAH2, LPCAT4, SYNJ1, H3-3B, ADPRH, AK2, EGLN3, CLEC18C, APOC2, UGT1A7, LOXL1, MTMR3, PRKD3, POLR1D, METTL13, PDE1B, PLA2G4C, ADCY6, NAGK, ACADSB, FBP2, GRB14, GNPTG, KRT18, MIMS2, KL, SLC25A10, HLA-DMB, IPO9, DIP2C, ZNF735, TMEM63B, MALSU1, SORBS1, COBL, PIKFYVE, PRKAG3, PARVB, ARHGAP29, ARSF, NSUN2, ANKHD1-EIF4EBP3, APCS, WDR26, SPNS1, TNFSF13, CYRIA, ZNG1F, STXBP1, RARRES2, PLCB4, KATNAL1, LAMA1, COX7A2L, RPL39, SEC61A1, SLC16A3, TAP2, TCN2, VNN1, CHORDC1, TMLHE, ASCC1, SLC35F6, HADH, DSC1, IRAG1, SLC4A4, NAPRT, DEPDC5, UCKL1, NAMPT, TPMT, FBXO17, ECHDC3, MACROD1, HMGCL, ECH1, CDH4, ACAT1, CAST, FOLH1, SLC2A4, NDUFV1, DDC, RHOF, PLOD2, CYP4A11, FGF1, RAB7A, CALU, LRRC14, LPCAT1, ERG, CADM4, PVALB, SPAG1, NPNT, SYTL2, RAC1, BKGD, MASP1, NHERF4, BTN3A3, SLC17A3, HSPB8, COL6A2, UNC5CL, GTF2IRD2B, AP1M2, OXA1L, COL15A1, NGFR, GUCY1A2, LTBP2, TXNRD1, DCX, VPS39, THADA, ACY1, RNASE2, PLEKHM1, PLCD1, GGT1, GPAT4, SLC5A2, S100A2, GRPEL1, CLEC18A, ZC3H7A, NT5C3A, PYGB, PCNX3, LARP1, ACMSD, IQGAP2, DNAAF5, MTRR, RANBP6, ARID1B, GRK6, TST, AOC1, SLC6A13, GOLGA4, SLC22A12, EPHA2, USP47, SELENBP1, STK17B, SPI1, CDV3, NAA11, DHX37, KDELR3, ACOT13, CHD6, GTF2E1, ALAD, YBX1, SRGAP1, TYMP, PLIN4, RPL32, COL11A1, SERINC1, RRM2, SLC2A2, GCC1, UBAP2L, ASAH1, ASCC2, TSPAN33, CR1, ACSM2A, C8orf82, STS, OSGEPL1, PYCR2, GSTZ1, HMGCS1, RRAS, MAP3K2, SEMA4D, WDR74, TJP1, CYP17A1, PLSCR4, BRPF3, ALG9, FLNB, ACTN4, ETFA, PHKA1, PODN, RBM28, AAGAB, ANXA13, ABR, NDUFA11, PLXNA2, APOBEC3D, SLC22A5, ABCC9, CHN1, MBNL1, RBP1, S100A12, ALS2, GOLGA3, GPLD1, SLC27A2, SORBS3, PTGR3, CDKN2B, WDR24, SVIP, GSTT1, PPL, CALB2, SUOX, TXLNA, SH3BP4, FXYD2, ZNF695, GALK1, CYP4F3, EEPD1, BOD1L1, NBEAL2, CHD9, FKBP10, CD276, CYP4F8, FYTTD1, SNTA1, UGT1A8, SLC22A4, ATP1A2, PARD3B, MON1B, MFNG, ELN, HLA-C, PTDSS1, KIF27, LGALS3, CTPS1, CDH17, SLC22A11, GZMA, NCK2, COL5A2, RNASE4, ITGA8, TMEM209, NFASC, RBM5, DAPK1, CALB1, BRIX1, STK39, LGALS9, CLEC18B, EHD3, MAP1A, CRYAA, PLA2G4A, P4HTM, ASPA, CIAO2A, RIDA, SCD, NME1, CLYBL, LMCD1, ACOT1, FGG, LIN7B, NOS1, IDNK, POMT1, ZNF718, SRXN1, SAMD9L, BLOC1S4, TRAPPC12, COL18A1, HHAT, VLDLR, WDR41, XPO5, KRT38, YTHDF1, TMEM256, GPRC5B, KIF12, MAFK, MYLK2, TMEM175, PROM1, RBM23, PRODH, SLC22A13, P2RX7, EPB41L4A, EPDR1, UMOD, MAGED4B, ATP1A4, GPR143, TKFC, ATP7B, MET, TFRC, LAMTOR2, ESYT1, MARK4, NDC1, GIMAP1-GIMAP5, EIF4E3, GNAL, HGFAC, GNL2, ADH1B, TOR3A, RNF213, SUSD2, ARFGAP1, GLYAT, SLC35E1, GAS2L1, PKM, PTPN1, MGAM, S100P, ZDHHC13, SYNJ2, CDC50B, COCH, NDUFAF4, DNTTIP1, VAC14, CTTNBP2, ADGRE2, ZAP70, PARG, GNA11, AMN, INHBC, LY75, RIMOC1, RNASE1, PTPRCAP, SLC4A8, RTKN, LRRC20, ASPDH, FRAS1, GGTLC2, ANP32E, APAF1, CDK7, RHOQ, ATP11B, RFTN1, H3-3A, FBP1, DOCK4, JPT1, TMEM72, BICC1, CPT2, FAAH, FBXO44, P4HB, PRMT3, PPP1R3D, CDKAL1, KIF7, BHMT2, TRIM32, PYGL, TCIRG1, A1CF, CR1L, SELENOO, FCGR2C, MMAB, SULT1C4, ATP6AP2, VAT1, MAP3K5, BASP1, SFXN2, UROS, ADIRF, NLE1, MUC1, PLAAT3, GMPR2, EPS8L2, KRTCAP2, ATG13, TOLLIP, TLCD4, CAB39L, EPS8L3, KXD1, CLCNKA, PCP4, SLC25A40, ACOX1, SLC5A10, MAP3K4, BIRC7, SPTLC3, ANAPC5, GPX8, BBOX1, PACS2, ZNF665, NDRG4, PKD2, SLC15A3, CLIC5, LRRK2, ZNF506, ZNF732, PHKB, COL10A1, HPS1, CYP4A22, ALDH6A1, AKAP13, SCRN1, KRT8, CPD, NIN, MT-ATP8, MAPKAP1, NDUFB4, SLC16A4, GPI, ACOT4, COXFA4L3, CLCC1, NAGPA, FZD7, ASAP2, PALLD, PDGFRB, NME2, ACBD6, YPEL5, RFC5, GSDME, LIG4, CFD, MYLK, GALNT3, PLXNA4, FLNA, AKT2, RAB42, SAT2, OVCA2, DDAH1, SLC2A9, MBD1, DDB2, CRYM, GNG7, RAB38, RAB27A, VPS18, AZGP1, HAAO, SLC44A2, CNTN1, RELL1, KLHL9, RUNDC3A, PLOD1, KCNJ16, PBLD, SHPK, ENG, TNFRSF10B, SARDH, ELOVL7, PDF, JCHAIN, FABP5, SLC26A1, SYAP1, ESRRA, MTCL1, ANKHD1, KCMF1, SPTBN2, COL4A2, CLC, DENND5B, ABCC1, PTER, LYZ, HPS6, EVA1B, L3HYPDH, EOGT, CTSD, IFT74, NEBL, DHRSX, KRR1, COL4A1, SEMA5A, SHROOM2, ENPP6, HECW1, TPM2, CAP2, SLC27A4, BBS1, LGALS9C, SZT2, GPRC5C, B4GALT7, OLFML1, SDHAF2, SLC39A10, BAG3, SMIM7, NHERF1, PTH1R, ERBB4, INHBE, CYP4F2, HOGA1, SHROOM3, SDC1, ADH1C, SULT1B1, FLT3, ECHDC1, OS9, SDK1, SDC4, PLVAP, FRYL, CHMP1B, STARD3, SNX13, LLGL2, SORD, DPEP1, PNO1, HSDL1, CD34, PHGDH, FASTKD1, PHF3, STXBP4, TUSC3, AKAP1, FTCD, UGT1A9, PDK3, CST3, TMT1A, MAL2, CARNS1, KRT13, FTH1, TFEB, LTAP1, ZNF616, SNX15, WNK1, AIFM1, PTPRA, WDR70, GLUD1, DIS3L2, EPB41L5, MPST, LGALSL, COL5A3, RNASE6, CDKN2C, CYP20A1, GNL1, THSD7A, USP4, SERPINE2, ENTR1, ADGRG1, RUFY2, PIPOX, TINAG, SLC36A2, FZD2, SMG6, TMCO1, ATG2A, BIRC6, ZNFX1, RASSF4, PATL1, KRT74, RIPK4, CERS4, RAB23, NCAM1, PARS2, AASS, MT-ND1, SIPA1L1, UPB1, SLC5A9, PIGO, EPB41L4B, COX6A1, ASPM, HAGHL, APOL2, CA4, ITPKB, PCCA, FMO4, AMBP, PLXNA3, GNPAT, NMRK1, RIOX1, TXNRD2, RBP5, KCNAB2, RASA1, TRIM27, P4HA2, TRIM16, ACSM2B, CAMSAP3, OGA, FECH, LSG1, NUDT14, UGT8, CA12, SLC3A2, SF3B5, MAGED4, ITGB6, SLC3A1, ACAD10, GHDC, SIGMAR1, POLR3C, POP4, GATD3, MT1A, SUPT3H, HPD, ERO1A, MYL4, GALNT7, NDUFA9, NPR2, MOB3A, NDUFB8, PSMD10, GSTM3, SERPINF2, NDUFA12, OSBPL6, SLC2A14, SRPK2, CDK5, CDC34, SLC25A35, SCRN2, MICU3, PHYH, BCAT1, DCAKD, SLC7A1, ZFAND1, CEP120, ADD3, ACTN3, LAMTOR1, DCXR, KLHL42, WWC2, GBP4, COL4A3, IFT172, FNDC3B, PAK1IP1, APOM, BAX, UBL4A, CNOT1, OXCT1, AGL, DLD, HDHD5, VPS13C, ALDH3A1, UGT2A2, VSIG4, ST3GAL4, CUBN, CAT, SARAF, NEGR1, GRAMD4, ABHD10, TBC1D8B, L2HGDH, SOD1, ADAM15, MYH10, ITGA2, DDX47, CLCN6, KRT37, ORMDL1, EPHB4, CDC123, RASAL2, ABCC6, RSRC1, NDUFB7, CAMK4, MTR, OSBPL1A, ERO1B, FERMT1, NUDT8, HECTD4, UGT2B17, SH3PXD2B, CD82, ALDH7A1, FCN3, MT2A, VPS50, MTHFD1L, CLDN7, ARMCX3, TARBP1, FERMT2, ABHD5, CDKN2A, DCTPP1, MEA1, LRRC58, SLC46A3, SLC30A1, ACAP1, HIBADH, INSR, CSRP2, CMIP, ASCC3, PRCC, QSOX1, MPHOSPH10, ENDOG, NAA40, JCAD, TSC1, DHTKD1, RWDD4, CDH6, CMBL, NAPB, MCM7, CGN, H1-0, AKR1E2, ZEB2, CDHR5, NCEH1, GPSM1, CNNM4, TNXB, OTUD7B, NDUFB11, CTSK, STK36, MCCC2, CCDC88A, ADGRL2, HTATIP2, PGM5, ZNF257, KCTD14, PPP1R3G, DHRS4L2, EED, UBE2O, BCAP29, MAP1B, KRT19, SPPL2B, CNN1, AP4S1, ACOT2, MYLK3, BDH2, ACAA1, LGALS9B, STARD5, BOD1, FRMPD1, SH3PXD2A, NOL11, NCS1, KCNJ15, LAIR1, RAPGEF2, ALDOB, TM9SF2, APOL3, RAB11FIP1, MUL1, XYLB, CAMK1D, AKR1A1, MFAP1, LMOD1, PRKAR1B, SMIM24, KRT7, GNPTAB, PWP1, SLC13A2, CTPS2, TAP1, GCDH, NDUFS1, FAH, SLC23A2, PDLIM7, HLA-E, RAB27B, TBC1D2, MIMS1, LIPA, GDPD3, ARHGAP21, MTMR2, MTCL3, TNS1, HECW2, DPYS, ABAT, BZW2, ACACB, NACC1, TTC19, CDK4, MISP, GFAP, ROR2, MMUT, C19orf12, ABCC2, GLUD2, XYLT2, TTC5, CDH2, KRT80, GLRX, NRM, ARHGEF12, HOPX, OAT, UPP1, AP4B1, PTGR1, EPHX2, CDHR2, C10orf62, D2HGDH, CLN3, AHNAK2, HERC1, HMCN1, THBS4, IVD, NHSL2, MAN2C1, PIGS, FGL1, MT1E, MGP, MT1X, BCAM, ZNF415, AP5B1, PACSIN3, FMO5, PPFIBP2, ZNF141, PPTC7, TPST2, NDUFV2, SLC22A2, ADH6, MSTO1, ATP12A, BST1, SNX10, TMEM223, DHX57, PLAT, TTC17, ZSCAN18, ATP8A1, HSD17B8, DBT, HK2, ATP1A3, ALDH8A1, CASR, GSTA3, MFAP4, SMARCAD1, NOL7, ACOX2, NAA38, PRKG1, ALDH5A1, GSTP1, MARVELD1, GNG5, USH1C, VPS16, SLC37A4, COLGALT1, OPHN1, IDH2, TRMT2A, WFS1, DDX49, RTL8C, TSPYL1, ARHGEF28, HSD11B2, PPDPF, ISOC2, CLDN4, DAO, GLYCTK, TSPAN1, GNA14, CORO7, CLK3, RAB9B, TOM1, RRM2B, AP5Z1, SLC2A1, KCTD1, MED14, MGAT1, ATP4A, KDR, EXOG, EIF4G3, TJAP1, PCNT, STAT1, TTC4, SLC30A9, MGMT, IFI30, HDHD3, SLC11A2, DEGS1, SLC22A6, ZNF528, PAH, TMED3, PFKP, MSR1, BLVRB, GSTA1, NLK, DPH5, ZSWIM5, HOOK1, C6orf89, SMS, CORO7-PAM16, CRYAB, CFAP36, HCCS, CTSH, ACADM, ZMYND11, PTX3, SLX9, CLDN9, SNX17, GSTA5, DYRK1A, NAT8, KMO, PLA1A, GTF2A2, NAPA, RANBP10, NFKBIB, MT1M, DLG5, ZFYVE26, RBP4, NR2F1, CYP2U1, SLC22A8, CFHR2, IFI16, RB1CC1, TCEAL4, MCM5, DDX31, SLC25A16, KAT7, FUOM, HLA-G, KIF1A, VIL1, ALDH3A2, AFMID, PPM1H, ANKRD28, MSRA, ASAP3, APP, MTCL2, HSPB6, ZNF677, CLMN, MYBBP1A, BCKDHA, MRM3, AS3MT, TGFBR3, GFER, CHCHD2, GPD2, NAA15, CD248, XDH, KRT12, FBLN5, CAD, DUS3L, CD47, UGT2B4, ITGA9, BCKDHB, RABIF, RAB3B, COX17, AACS, PRMT9, THEMIS2, FAT1, VANGL2, ZNF624, HIBCH, RDH10, SCO1, TBC1D1, CEBPZ, DHRS4, SERAC1, SFRP1, CEP170B, GDE1, SMARCD3, RRAS2, CYBA, RAB11FIP3, ACE, TAGLN, MOXD1, FBLIM1, MRRF, CALD1, SARM1, ASL, NT5DC3, SLC6A19, MAD1L1, ENTPD5, KTI12, ENPEP, VTI1B, NDUFS4, STAU2, KRT4, FXYD6-FXYD2, ZBED1, TRIO, RRP12, GULP1, NDUFB3, TATDN3, MIOX, IGLL1, FLRT3, TOP3B, SNCB, HSPA12B, ASS1, STEAP3, SLC5A1, C2CD2L, SLC25A42, HLA-B, SLC2A13, SHMT1, AGXT, ALDH3B2, BAIAP2L2, SLC38A12, ZNF347, PLIN2, SH3TC1, NQO2, CCDC127, SMPDL3B, OLFML3, ATP1A1, IMP4, CTSZ, ANKLE2, SLC29A3, CPTP, CLIC4, EIF4EBP1, CYP4F12, TPRG1L, UBQLN3, PLCL2, MT1G, SSR1, DIPK2A, UGGT2, P4HA1, TRIM11, GRB10, ZNF468, CPOX, CPQ, KRT222, MAPK6, DMGDH, DENND3, SMPDL3A, ECHDC2, IRF6, DPH6, KRT36, NPC1, SLC12A2, PKP2, HVCN1, NOS1AP, ESPN, SUCLG1, PCCB, FCGR3B, HDAC6, USF1, CHPF2, IGF2R, MTMR11, GTPBP3, AVEN, ACTN2, PDE1C, PUM3, PAX8, EHMT2, ATP2B4, PDCL3, MDC1, CHD8, RPP30, SLC27A1, PC, TBL2, CRIP2, ATP9A, ADSS1, YTHDC2, ACP3, RAB32, TYK2, GMEB2, SORBS2, FABP4, PLCXD3, PSMG3, CLTRN, DDX54, TLE4, PI4K2A, SLC12A1, VPS11, SLC29A1, PDGFRA, UBA6, SLC25A19, EEF2K, PODXL, GTF2IRD2, MBP, ANPEP, APOA4, LRRFIP2, TGFB1I1, FYB1, ITPK1, TMEM184C, KYNU, MTHFD2, FUT8, PFKM, GCHFR, SNX8, SCARB1, ATPAF2, RRAGA, UGT2B7, RRAGC, HAO2, MARK3, FAM151A, CCDC91, PALM3, CNIH4, TEP1, SULT1C2, TTI1, SLC23A1, AKAP11, METTL1, PIEZO1, PARVA, CA5B, LRP2, BLTP3A, STBD1, GBA3, SIGIRR, ITIH5, PNPO, SPCS1, GDAP2, RRP1B, REEP6, RPL8, GPX3, MLPH, PCK1, PDCD4, FKBP5, NIPSNAP1, C1QA, MAFG, FZD1, MME, TRIM54, RIPK1, PLLP, CDH9, FITM2, RAB9A, C2orf69, FAM184B, FABP1, CHUK, SYS1, CFHR5, CD63, TTR, ASB6, CAND2, LAD1, TPP2, FAM114A1, FCER1G, MFN1, INTS15, ITPRID2, SLAIN2, COQ7, TPP1, CDH16, TMT1B, PDZK1IP1, VPS41, CCDC80, ZNF888, SLC5A12, CCL21, NCSTN, CD55, FAM234A, ZNF253, PRUNE2, GLMP, GBE1, EVPL, EMILIN1, KIF16B, PGP, ALDOC, NRCAM, MRPL17, PRPS2, PNPLA4, SLC1A1, GATM, SLC37A3, SOD2, MED22, RRAGD, ANKRD22, ASPH, HIGD2A, XPNPEP2, ADHFE1, HPS4, ZNF716, HMGCS2, ATL1, ZNF512, GXYLT1, STOM, QDPR, ICOSLG, ATP1B1, RHBDF1, TDRP, CNP, GSTA2, MTMR6, ALDH2, LDHD, SLC2A3, AP1S2, GRHPR, GCAT, PGPEP1, DUSP12, NSA2, NECAP1, PTPRD, DNPH1, EPB42, TIMMDC1, IRAK1, EXOC6B, SLC13A3, GALNT12, PFKFB2, MARK1, MCCC1, HM13, BET1, ACY3, NEDD1, EPM2A, GPT, ZNF28, TFE3, SMCR8, PGM1, MT1H, CLN6, RAB3C, ACAD11, TNS2, SDAD1, HSD17B10, VCL, MYO19, ALDH4A1, ANKMY2, PTP4A3, RAPGEF1, ANKS3, REL, LIG1, ABCD1, IYD, ITPRIP, XPOT, RPP25L, PTMA, SMTN, KHNYN, ACAD8, CDH10, MAP1LC3B, USP2, HSF1, EPHA3, GGACT, NHERF2, RBM24, PHYHD1, CES2, SMIM5, AIF1L, RBM19, CYP4F11, TRO, TBC1D20, KHK, GLYATL1, TBC1D10C, HACL1, TBK1, PROCR, WBP2, SERPINA5, SUGCT, AGXT2, PSAP, GPD1, RAP1A, SMYD3, KPTN, STARD13, WDR72, MAP2, CGNL1, TMEM38B, UGT2A3, IFT140, DCAF1, AGPAT3, PTPRT, IRF5, SLC30A6, SLC38A10, PDZK1, GK2, HEATR1, ABHD13, CARS1, STK11IP, ZNF486, LBH, SLC4A7, USP25, TRIM55, TMEM259, VCAM1, DERL2, TMCC3, GPT2, RSU1, ARG1, R3HCC1, GLB1L, CHL1, SCIN, CLDN1, VSIR, AUH, ELOVL5, CRIP1, ERICH1, TMEM168, HSD17B2, SNX21, SCAMP3, GIGYF2, ENPP1, FERRY3, PABPC5, ZMIZ2, HECTD1, TMEM120A, ZNF479, UGT2A1, ADD1, DOCK5, S100A14, KIF2A, APPL2, NES, STIM1, APOBEC3G, ZNF519, CYP3A5, DHX58, TARBP2, ARSH, SH3D19, SELENOP, USP28, ZNF92, DAGLB, ALDH18A1, SEC63, P2RX4, F9, LIMK1, AVIL, IRF2BPL, SLC15A4, PCYOX1, TBC1D9B, GNL3L, NPR1, MYLK4, MAPK4, SLCO2A1, FREM2, VPS13D, AKR1B10, GGT5, BCAP31, GM2A, ECI2, PDE5A, AOC3, MMP7, NOL3, CTH, MYH11, NAT10, PIK3AP1, MECP2, TRPM7, APOC3, LMBR1, NRIP2, VWA8, WDR46, NTN4, FHIT, DCN, CLDN6, NME1-NME2, TMEM176B, ZSWIM6, PRP4K, AGAP3, ATP6V1B1, PSME4, SCGN, ANGEL2, ADH1A, PRKAR1A, ZNF841, AGMAT, GK, AGPS, KPNA2, MREG, COL4A6, FAM20B, AOX1, AKR1B15, PLCB3, ZER1, NAPEPLD, HHATL, IL16, CHI3L1, PTPN13, SPATA13, OARD1, BRD2, THUMPD3, EEF1A2, MAFF, MAP7, INTS9, ERGIC3, USP34, CSRP1, ZNF713, SDS, MCAT, ZNF765, ZNF148, ZNF195, MYO5A, COA4, MAP1LC3B2, PFKFB3, TSPAN10, ERBB2, NMT2, KLHL13, AQP1, PTPN3, HSPG2, SLC49A4, TANGO2
Column: 41467_2022_34460_MOESM7_ESM.xlsx-pair-wise_DEP-Symbol
Caption: and 891 upregulated in tRCC tumors compared to adjacent tissues (Fig. 2d; Supplementary Data **4**)  Supplementary Data 4

Genes (21): PPM1H, KCNAB2, GPNMB, DST, RAB9A, PRUNE2, TBK1, AS3MT, CRYAB, GPR143, ABR, PYCR2, SCARB1, PI4K2A, NPC1, CTSD, IGF2R, SPNS1, AHNAK2, RAB32, ARMCX3
Column: 41467_2022_34460_MOESM7_ESM.xlsx-biomarkers-Symbol; 41467_2022_34460_MOESM12_ESM.xlsx-fig_2i-Symbol
Caption: and 891 upregulated in tRCC tumors compared to adjacent tissues (Fig. 2d; Supplementary Data **4**)  Supplementary Data 4

Genes (18): HLA-E, HLA-DRA, HLA-B, HLA-C, HLA-DMA, HLA-DQA2, HLA-G, HLA-DPA1, HLA-DRB4, HLA-A, HLA-F, HLA-DQA1, HLA-DQB1, HLA-DRB5, HLA-DRB3, HLA-DRB1, HLA-DMB, HLA-DPB1
Column: 41467_2022_34460_MOESM12_ESM.xlsx-fig_4f-Symbol

Genes (8): CTNNA1, CTNND1, CTNNA2, CTNNB1, CTNND2, JUP, CDH1, CTNNA3
Column: 41467_2022_34460_MOESM12_ESM.xlsx-fig_4g-Symbol

Genes (29): COX4I1, UBC, COX5B, WARS2, FGA, UBA7, ISG15, COX7A2L, SDHC, EIF2B2, COX6A1, TRMT112, UBB, C4A, C9, FGB, MRPS18A, C8G, C4B, UQCR10, C7, RPL28, UQCRB, NDUFA8, COX6B1, FGG, RPL35, UBA52, C8A
Column: 41467_2022_34460_MOESM12_ESM.xlsx-Sfig_6f-Symbol

Genes (201): CTRC, ZMYM6, LRFN1, OR2M5, C7orf57, SLC25A14, NRG2, PPP4C, OLAH, MKI67, MEX3C, ZNF695, TLK1, ZNF75D, SNAI2, ZNF335, PMM2, MAGEB10, PROCR, IFT88, UBE2T, REP15, TTLL6, VPREB1, ARHGDIG, GARNL3, CCS, GAGE13, C1orf122, RNPC3, ADAM12, RHOT2, TCF4, SETD2, NICN1, MRGPRX4, SMAP2, H2AC20, ATP6V1G1, BEND6, CASP6, RAB25, NUSAP1, SBK1, RPS26, CCDC71, CACHD1, CABP2, MAGEC1, C12orf57, RPL22, RLN3, BNIP2, FAM193A, ACTN4, EPB41L2, PLEKHG7, GNPTG, OXR1, DGKG, VPS28, H2AZ2, VSIG10L, BCDIN3D, ID1, NDRG1, RDH12, LCAT, GPS2, PLA2G4D, BLID, SLITRK6, ZNF668, IRS2, RPAP3, DEFB126, TEX14, CCDC70, SMCP, DDAH1, CAPZA1, LRP1, S100A8, DLL4, MAP3K6, PLEKHM2, SIX3, REPS2, ADAMTS14, RALGPS2, DIP2A, ZMIZ2, SMARCC1, FGF2, PTTG1IP, AP3S1, SLC22A24, KRT10, CELA3A, NUPR1, SAMD12, ERCC1, PITX3, TRIM35, MEF2A, TRPM4, YPEL1, CD109, WDR33, COX6B2, SNRPC, KCNK4, MYEOV, GDPD2, DAND5, UXT, EML3, CDKN2C, ASB13, TMEM97, DCTN3, AIRIM, THEM5, USP19, AGR2, ERP29, MON1A, FAM131C, SLC25A5, TBXA2R, SPINK9, MICAL2, RBPMS2, HOXA13, TYW1, CA1, ALG2, MYOG, TSC2, MIB2, IL25, SULT1C2, SON, RBMX, PGM1, SLC10A1, MSMP, REL, FASTKD2, NFATC4, OR7E24, PRKAG1, ZNF575, HOXD3, THSD7A, FAM111B, MOBP, TRIM50, SET, BCAS1, IL20, ZNF594, TMX1, DUOX2, SLC12A3, SAT2, LYRM4, INCENP, NGB, ESX1, UBE2D4, POU4F1, TBC1D4, COL6A1, VEGFB, RNF40, TFAP2C, SIRPB1, ZNF737, CFAP107, KCNK13, LGALS3, FBLIM1, KRT1, XRN2, PPP1R14B, ICAM4, TMEM183A, TP53, MAP4K2, ZNF579, GHRL, LCE2A, COMMD7, AKR1B15, NOXA1, LZTR1, MGP, C1QB, RHPN2, CD200R1
Column: 41467_2022_34460_MOESM5_ESM.xlsx-SMG-gene
Caption: NATs (Supplementary Fig. 1c). Among the 86 tumors and 84 paired NATs, we detected **2**  Supplementary Data 2

Paper: PMC9722939
